Paper: PMC5672012
Source: Rummagene, which extracts columns of genes from supplementary tables. Genes are given as human symbols even where the study used another organism, and not in the table's order.

Column: fonc-07-00257.nxml--Gene_symbol
Caption: Some of the key enzymes implicated in the methionine pathway are listed in Table **1**  Key enzymes in methionine metabolic pathwayBHMTCARM1COMTDNMT1DNMT3ADNMT3BDOT1LGAMTGNMTHNMTKMT5AMAT-1A/2A/2BMRM2/FTSJ2MTFMTMTRNNMTPCMT1PEMTPNMTPRMT1PRMT-2/-3/-5/-6/-7/-9RNMTSETD7SETDB1SHMT1SMYD2SUV39H1MSRB2MSRB3MTHFRMTRRCBSSMSSRMAMD1MARSMTAPAHCYCTHEZH2
Genes (36): AHCY, AMD1, BHMT, CARM1, CBS, COMT, CTH, DNMT1, DNMT3A, DNMT3B, DOT1L, EZH2, GAMT, GNMT, HNMT, KMT5A, MSRB2, MSRB3, MTAP, MTFMT, MTHFR, MTR, MTRR, NNMT, PCMT1, PEMT, PNMT, PRMT1, RNMT, SETD7, SETDB1, SHMT1, SMS, SMYD2, SRM, SUV39H1
